Paper: PMC5693272
Gene lists read by software from the paper's tables and supplementary files (Rummagene). Names were converted to human gene symbols, whatever the organism studied; row order is not kept.

Column: main.nxml--Gene
Caption: differentially expressed in over 28,000 genes. The gene expression levels (fold change), shown in **Table 1**  Up-regulated and down-regulated genes in t(8;13) acute myeloid leukemia secondary to myelodysplastic syndromeTRIB2IDH1KITTNFRSF10CBAALCTRIB1GATA3BIRC3FLT3RB1ABCC4RARACEBPBRUNX1ERG
Genes (15): ABCC4, BAALC, BIRC3, CEBPB, ERG, FLT3, GATA3, IDH1, KIT, RARA, RB1, RUNX1, TNFRSF10C, TRIB1, TRIB2
